Paper: PMC3175315
Gene lists read by software from the paper's tables and supplementary files (Rummagene). Names were converted to human gene symbols, whatever the organism studied; row order is not kept.

Column: v1.xml-Table_2-Unnamed_0
Genes (9): COMT, IL10, P2RX4, IL6, ASIC3, P2RX5, TRPV1, CD14, TLR4

Column: v1.xml-Table_3-Unnamed_0
Genes (7): IL6, IL10, TRPV1, P2RX5, COMT, P2RX4, ASIC3
